Source: Rummagene, which extracts columns of genes from supplementary tables. Genes are given as human symbols even where the study used another organism, and not in the table's order.

Genes (2444): A1CF, A2M, AARS1, ABCC2, ABCD3, ABCF1, ABHD2, ABI1, ABLIM1, ABLIM3, ABRACL, ACAA1, ACAA2, ACADL, ACADM, ACADS, ACADVL, ACAP2, ACAT1, ACAT2, ACBD3, ACBD4, ACBD5, ACIN1, ACO2, ACOT13, ACOX1, ACP1, ACSL5, ACSS3, ACTB, ACTG1, ACTN1, ACTN4, ACTR1A, ACTR1B, ACTR2, ADAR, ADD1, ADH1A, ADH1B, ADH1C, ADI1, ADIPOR1, ADNP, ADSL, AFDN, AFF1, AFF4, AFG3L2, AFTPH, AGGF1, AGL, AGMAT, AGO2, AGPAT3, AGPS, AGT, AHCY, AHCYL1, AHNAK, AHSA1, AHSG, AIFM1, AIFM2, AIMP2, AJUBA, AK2, AK4, AKAP11, AKAP13, AKAP9, AKIRIN1, AKIRIN2, AKR1A1, AKR1B10, AKR1B15, AKR1C1, AKR1C2, AKR1C3, AKR1C4, AKT1, AKTIP, ALAS1, ALDH1A1, ALDH1B1, ALDH2, ALDH3A2, ALDH4A1, ALDH5A1, ALDH9A1, ALDOA, ALDOB, ALG2, ANAPC5, ANGPTL3, ANGPTL8, ANKIB1, ANKLE2, ANKRD1, ANKRD11, ANKRD12, ANKRD13A, ANKRD17, ANXA11, ANXA2, ANXA4, ANXA5, ANXA6, ANXA7, AOX1, AP1B1, AP1G1, AP1M1, AP2B1, AP2M1, AP2S1, AP3D1, AP3S1, AP5M1, APCS, APEH, APEX1, APMAP, APOA1, APOA2, APOC1, APOC3, APOE, APOL1, APOL2, APOL3, APOL6, APP, APPL1, APRT, APTX, AR, ARCN1, ARF1, ARF4, ARFGAP2, ARFGAP3, ARFGEF2, ARG1, ARHGAP12, ARHGAP21, ARHGAP35, ARHGAP5, ARHGDIA, ARHGEF12, ARID1A, ARID5B, ARIH2, ARL1, ARL6IP1, ARL6IP5, ARL8B, ARLN, ARMC8, ARNT, ARPC1B, ARPC2, ARPC3, ARPC5, ARPC5L, ARPP19, ARRDC4, ART4, ASB13, ASCC2, ASF1A, ASGR2, ASH1L, ASL, ASNSD1, ASPH, ASS1, ATF3, ATF4, ATF5, ATF6, ATG101, ATG12, ATG3, ATG4A, ATIC, ATL3, ATOSA, ATOX1, ATP11B, ATP13A3, ATP5F1A, ATP5F1B, ATP5F1C, ATP5F1D, ATP5F1E, ATP5IF1, ATP5MC1, ATP5MC3, ATP5ME, ATP5MF, ATP5MG, ATP5MK, ATP5PB, ATP5PD, ATP5PF, ATP6V0B, ATP6V0D1, ATP6V0E1, ATP6V0E2, ATP6V1A, ATP6V1B2, ATP6V1C1, ATP6V1D, ATP6V1E1, ATP6V1F, ATP6V1G1, ATP8B1, ATPAF1, ATXN10, ATXN2L, ATXN7L3B, AUP1, AZGP1, AZIN1, B2M, B4GALT1, BAAT, BACE1, BACH1, BAG1, BAG2, BAG5, BAG6, BAIAP2L1, BAP1, BAZ1B, BCAP29, BCAR1, BCCIP, BCL2L1, BCL2L13, BDP1, BECN1, BEST1, BEX3, BFAR, BHMT2, BIRC2, BIRC3, BIRC6, BKGD, BLOC1S6, BLTP1, BLTP2, BLTP3B, BLVRB, BMP2, BNIP3, BNIP3L, BOK, BORCS7, BPHL, BPNT2, BPTF, BRCC3, BRD2, BRD4, BRI3, BRK1, BROX, BSG, BTBD1, BTF3, BTG1, BUB3, BUD23, BUD31, C19orf12, C1QBP, C1S, C1orf115, C1orf122, C2orf72, C4BPB, C5, C5orf24, C6orf120, C8A, C8G, C8orf33, C9orf78, CA12, CAAP1, CAB39, CALCOCO2, CALD1, CALM1, CALM2, CALM3, CALR, CALU, CAMLG, CANX, CAP1, CAPN2, CAPNS1, CAPRIN1, CAPZA1, CAPZA2, CAPZB, CASC3, CASP4, CAST, CAT, CAV1, CAV2, CAVIN1, CBR1, CBR4, CBX3, CBX5, CCAR1, CCDC125, CCDC25, CCDC43, CCDC50, CCDC6, CCDC85C, CCDC88A, CCN1, CCNI, CCNK, CCNL2, CCNY, CCSER2, CCT2, CCT3, CCT4, CCT5, CCT6A, CCT7, CCT8, CD151, CD164, CD59, CD63, CD99, CDC123, CDC16, CDC27, CDC34, CDC37, CDC37L1, CDC42, CDC42BPA, CDC42BPB, CDC5L, CDC73, CDH2, CDIP1, CDIPT, CDK12, CDK5RAP2, CDK6, CDO1, CDR2, CDV3, CEACAM1, CEBPB, CEBPG, CERS2, CERS6, CERT1, CES1, CES2, CFAP68, CFAP97, CFL1, CFL2, CFLAR, CHCHD10, CHCHD2, CHD2, CHD4, CHD8, CHDH, CHMP2A, CHMP2B, CHMP4B, CHMP5, CHORDC1, CHST9, CHURC1, CIAO1, CIAO2A, CIAO2B, CIAPIN1, CIB1, CISD3, CITED2, CITED4, CKAP4, CLCN3, CLIC4, CLIP1, CLK3, CLMN, CLOCK, CLPTM1, CLPX, CLTA, CLTB, CLTC, CLU, CLUH, CMAS, CMBL, CMPK1, CNBP, CNDP2, CNIH4, CNKSR3, CNN3, CNOT1, CNOT2, CNOT4, CNOT6L, CNOT7, CNPY2, COA4, COA7, COASY, COBL, COBLL1, COMTD1, COPA, COPB1, COPB2, COPG1, COPRS, COPS2, COPS6, COPS7A, COPZ1, COQ10B, COQ8A, COQ9, CORO1C, COX11, COX14, COX20, COX4I1, COX5A, COX5B, COX6A1, COX6B1, COX6C, COX7A2, COX7A2L, COX7B, COX7C, COX8A, CPEB4, CPM, CPN2, CPNE3, CPPED1, CPSF3, CPT1A, CRAT, CRCP, CREBBP, CRK, CRLS1, CRYL1, CRYZ, CSDE1, CSNK1A1, CSNK1D, CSNK1G3, CSNK2A1, CSNK2B, CSRP1, CTCF, CTNNB1, CTNND1, CTSA, CTSB, CTSD, CTSZ, CTTN, CUL2, CUL3, CUL4B, CUL5, CWC15, CXADR, CXXC5, CYB5A, CYB5B, CYC1, CYCS, CYP2B6, CYP39A1, CYP3A5, CYSTM1, DAD1, DAP, DARS1, DAXX, DAZAP1, DAZAP2, DBI, DBNL, DCAF11, DCAF12, DCAF6, DCTD, DCTN2, DCTN4, DCTN5, DDA1, DDB1, DDHD2, DDX1, DDX17, DDX18, DDX19A, DDX21, DDX23, DDX24, DDX27, DDX41, DDX5, DDX52, DDX56, DDX6, DECR1, DECR2, DEFB1, DEK, DENND5B, DERA, DESI1, DFFA, DGAT2, DHRS7, DHX30, DHX32, DHX36, DIAPH1, DICER1, DIS3, DIXDC1, DKC1, DLAT, DLD, DLG1, DLST, DMAC1, DNAAF2, DNAJA1, DNAJA2, DNAJB2, DNAJB4, DNAJB6, DNAJC11, DNAJC19, DNAJC3, DNAJC7, DNAJC8, DNPH1, DNTTIP2, DOK4, DPH3, DPP4, DPP9, DRAP1, DSG2, DSP, DST, DSTN, DTNA, DTX3L, DUS1L, DUSP1, DUSP10, DUSP3, DYNC1H1, DYNC1I2, DYNC1LI1, DYNC1LI2, DYNLL1, DYNLL2, DYNLRB1, DYNLT1, EAPP, EBNA1BP2, ECHDC1, ECHDC3, ECHS1, ECI1, ECPAS, EDF1, EEA1, EEF1A1, EEF1B2, EEF2, EFCAB14, EFR3A, EGLN1, EGR1, EHBP1, EHD1, EHD4, EHHADH, EI24, EIF1, EIF1AY, EIF2A, EIF2AK1, EIF2AK4, EIF2B4, EIF2S1, EIF2S2, EIF2S3, EIF3A, EIF3B, EIF3D, EIF3E, EIF3F, EIF3G, EIF3H, EIF3I, EIF3J, EIF3K, EIF4A2, EIF4A3, EIF4B, EIF4E2, EIF4EBP2, EIF4G1, EIF4G2, EIF4H, EIF5A, EIF5B, EIF6, ELAC2, ELF1, ELL2, ELOB, ELOC, ELOF1, ELOVL5, EMC10, EMC3, EMC6, EMC7, EMD, ENAH, ENO1, ENSA, ENTPD5, ENTR1, ENY2, EPB41, EPB41L4B, EPRS1, EPS8, EPS8L2, ERCC5, ERGIC1, ERGIC3, ERH, ERLEC1, ERO1A, ERP29, ERRFI1, ESD, ESPN, ESRRA, ETF1, ETFA, ETFB, ETFDH, ETFRF1, ETNK2, ETNPPL, EXOC5, EXOSC10, F13B, FABP1, FADS1, FAH, FAM107B, FAM114A1, FAM120A, FAM13A, FAM162A, FAM174C, FAM177A1, FAM204A, FAM32A, FAM3A, FAM50A, FARP1, FARSB, FASTKD4, FAU, FBP1, FBXO2, FBXO22, FBXO25, FBXO28, FBXO6, FBXW11, FBXW2, FDFT1, FDPS, FDX1, FECH, FEM1C, FERMT2, FEZ2, FGA, FGB, FGD4, FGG, FGL1, FH, FILIP1L, FIP1L1, FIS1, FKBP1A, FKBP3, FKBP4, FKBP5, FLII, FLNB, FLOT1, FLRT3, FMO3, FMO5, FMR1, FNBP1, FNBP1L, FNDC3B, FNIP1, FNIP2, FOS, FOSB, FOXN2, FRS2, FTH1, FTL, FUBP1, FUBP3, FUCA2, FUNDC2, FUOM, FUS, FXR1, FYCO1, FYTTD1, G0S2, G3BP2, GABARAPL1, GADD45B, GADD45GIP1, GALK1, GALM, GALNT1, GALT, GANAB, GAPDH, GAPVD1, GART, GATD3, GATM, GBE1, GBF1, GCLC, GCLM, GCNT2, GDA, GDF15, GDI2, GFM1, GFPT1, GFUS, GGCT, GGCX, GGH, GGNBP2, GHITM, GINM1, GIPC1, GJB1, GLO1, GLRX, GLRX3, GLRX5, GLS, GLUD1, GLUL, GMFB, GMPR2, GNA11, GNA12, GNA13, GNAI2, GNAS, GNB1, GNB2, GNG12, GNG5, GNL3, GNPDA1, GNPNAT1, GOLGA3, GOLGA4, GOLGA5, GOLGA7, GOLPH3, GOLT1A, GOPC, GORASP2, GOT1, GPAM, GPATCH4, GPBP1L1, GPD1, GPI, GPS1, GPX1, GPX3, GPX4, GRB2, GRHPR, GRINA, GRN, GRPEL1, GRSF1, GSE1, GSK3B, GSPT1, GSR, GSS, GSTA1, GSTA2, GSTK1, GSTO1, GTF3C6, GTPBP6, GUK1, H1-0, H1-2, H2AC6, H2AJ, H2BC12, H3-3B, H6PD, HABP2, HACD2, HACL1, HADHA, HADHB, HAGH, HARS1, HAX1, HBP1, HCFC1, HDGF, HDHD3, HDLBP, HECTD1, HELZ, HERPUD1, HERPUD2, HEXIM1, HIBADH, HIF1A, HIF1AN, HIGD1A, HIGD2A, HINT1, HINT2, HINT3, HIPK1, HIPK2, HIPK3, HJV, HKDC1, HLF, HM13, HMGCL, HMGCS1, HMGCS2, HMGN3, HMOX2, HNF4A, HNRNPA0, HNRNPA2B1, HNRNPC, HNRNPD, HNRNPF, HNRNPK, HNRNPL, HNRNPR, HNRNPU, HNRNPUL1, HNRNPUL2, HPD, HPS5, HPX, HRG, HSD11B1, HSD17B10, HSD17B4, HSD3B7, HSDL2, HSP90AA1, HSP90AB1, HSPA1A, HSPA4, HSPA4L, HSPA5, HSPA8, HSPA9, HSPB1, HSPB8, HSPD1, HSPE1, HSPH1, HTATIP2, HTATSF1, HTRA1, HYI, IARS1, ID2, IDH1, IDH2, IDH3B, IDI1, IER2, IER3, IER3IP1, IFI6, IFIT3, IFITM3, IFNAR1, IFNGR1, IGF1, IGF2R, IK, IL32, IL6R, ILF2, ILF3, ILK, ILRUN, IMMT, IMP3, IMP4, INF2, INPP1, INSR, INTS12, IPO9, IRAK1, IRF2BP2, ISCU, ISG15, ISG20, IST1, ITGB1BP1, ITGB5, ITIH3, ITM2B, ITPA, ITPK1, ITPRID2, ITPRIPL2, ITSN1, ITSN2, IWS1, JADE1, JAK1, JMJD1C, JMJD8, JOSD1, JPT1, JUN, JUNB, JUND, KANK1, KANSL3, KARS1, KAT2B, KAT6A, KCTD20, KDELR1, KDM1A, KDM5A, KIAA0232, KIAA1217, KIAA1671, KIF13A, KIF13B, KIF1B, KIF1C, KIF21A, KIF3B, KIF5B, KIFBP, KLF6, KLF9, KLHDC10, KLHDC2, KLHL24, KLHL42, KLHL9, KMT2C, KMT5B, KPNA1, KPNA3, KPNA4, KPNA6, KRAS, KRT10, KRT18, KRT8, KTN1, KXD1, LACTB, LACTB2, LAD1, LAMC1, LAMTOR1, LAMTOR4, LAMTOR5, LAP3, LAPTM4A, LARP1, LARP1B, LARP4, LARP4B, LARP7, LARS1, LASP1, LBP, LDHA, LEO1, LEPROT, LGALS1, LGALS4, LGALS8, LMAN2, LMNA, LNX2, LONP2, LPGAT1, LPIN2, LRG1, LRPAP1, LRPPRC, LRRC47, LRRC59, LRRC75A, LRRFIP1, LSM1, LSM10, LSM14A, LSM3, LSM4, LSR, LTAP1, LTV1, LUC7L3, LURAP1L, LYPLA1, LYPLA2, LYRM1, LYRM2, MACROH2A1, MAD2L2, MAEA, MAGT1, MAN1A1, MAN1A2, MAN2A1, MAOA, MAOB, MAP1LC3B, MAP2K4, MAP3K2, MAP3K20, MAP4K4, MAP7D1, MAPK1, MAPK14, MAPK1IP1L, MAPK6, MAPKAP1, MAPKAPK2, MAPRE2, MAT1A, MATR3, MBD2, MBNL1, MBNL3, MBP, MCAT, MCFD2, MCL1, MCRIP2, MCUR1, MDH2, ME1, MEA1, MEAF6, MED1, MED13L, MED29, MED4, MED8, MEGF9, MESD, MET, METAP2, MFN2, MFSD1, MGAT2, MGAT4B, MGLL, MGST1, MGST3, MICOS10, MICOS13, MID1IP1, MIDN, MIER1, MIMS2, MIOS, MKKS, MKLN1, MKNK2, MKRN1, MLF2, MLX, MLXIPL, MMADHC, MOAP1, MOCS2, MORC4, MORF4L1, MORF4L2, MPC1, MPC2, MPDU1, MPHOSPH10, MPLKIP, MPST, MPV17L, MPZL1, MRFAP1, MRFAP1L1, MRNIP, MRPL12, MRPL13, MRPL15, MRPL16, MRPL18, MRPL19, MRPL20, MRPL21, MRPL24, MRPL27, MRPL28, MRPL3, MRPL33, MRPL34, MRPL35, MRPL37, MRPL39, MRPL40, MRPL45, MRPL47, MRPL49, MRPL51, MRPL52, MRPL54, MRPL57, MRPL58, MRPL9, MRPS10, MRPS11, MRPS12, MRPS15, MRPS16, MRPS18A, MRPS18C, MRPS21, MRPS22, MRPS23, MRPS25, MRPS26, MRPS30, MRPS33, MRPS34, MRPS35, MRPS5, MRPS9, MSMO1, MSN, MSRB1, MSRB2, MT1E, MT1X, MT2A, MTCH1, MTCH2, MTDH, MTFR1L, MTHFS, MTIF2, MTMR6, MTPN, MTREX, MTSS1, MTUS1, MVD, MVP, MX1, MXD4, MYC, MYDGF, MYH9, MYL12A, MYL12B, MYL6, MYO1B, MYO1C, MYO1E, MYO6, MYORG, MYRIP, MZT2B, N4BP2L2, NAA10, NAA15, NAA20, NAA38, NAA50, NACA, NACC2, NADK2, NAE1, NAMPT, NANS, NAP1L4, NAPA, NAPG, NARS1, NAT8, NBEAL1, NBN, NBR1, NCKAP1, NCOA2, NCOA4, NCOA7, NCOR1, NDFIP1, NDRG1, NDUFA1, NDUFA11, NDUFA13, NDUFA3, NDUFA5, NDUFA6, NDUFA8, NDUFAB1, NDUFB1, NDUFB10, NDUFB11, NDUFB3, NDUFB4, NDUFB5, NDUFB8, NDUFB9, NDUFC2, NDUFS1, NDUFS2, NDUFS3, NDUFS4, NDUFS5, NDUFS6, NDUFS8, NDUFV1, NEDD4L, NEDD8, NF1, NFE2L1, NFIA, NFIB, NFIC, NFIL3, NFKBIA, NFU1, NFX1, NHERF1, NHERF2, NHLRC2, NHP2, NINJ1, NIPA2, NIPBL, NIPSNAP1, NKIRAS1, NLN, NME1, NMT1, NMT2, NNMT, NOAZFP, NOB1, NOL7, NOLC1, NONO, NOP10, NOP56, NOP58, NOP9, NPEPPS, NPLOC4, NPM1, NR1H4, NR2F6, NR3C1, NRAS, NRBP1, NRDC, NRIP1, NSA2, NSD1, NSDHL, NSMCE2, NSUN2, NT5C3B, NTAN1, NTMT1, NUB1, NUCKS1, NUCLEOLIN, NUDC, NUDT16, NUDT3, NUDT5, NUFIP2, NUMB, NUP153, NUP50, NUP58, NUP62, NUP98, NUPR1, OAZ1, OAZ2, OCIAD1, OCIAD2, OCRL, ODC1, OGA, OGFOD1, OIP5, OLA1, ONECUT2, OPTN, ORMDL3, OSBP, OSBPL8, OSBPL9, OSGIN1, OST4, OSTC, OTC, OTUD5, OTULIN, OXA1L, OXSR1, P4HB, PA2G4, PABPC1, PABPC4, PACSIN2, PAF1, PAFAH1B1, PAFAH1B2, PAH, PAICS, PAK1, PALLD, PALS1, PANK3, PAPOLA, PAPSS2, PARD3, PARK7, PARP1, PARP14, PARP4, PARP9, PAWR, PBDC1, PCBD1, PCBP1, PCBP2, PCGF5, PCM1, PCMT1, PCMTD2, PCNP, PCYOX1, PCYT1A, PCYT2, PDAP1, PDCD2, PDCD4, PDCD5, PDE4DIP, PDHX, PDIA3, PDIA6, PDLIM1, PDS5A, PDXK, PDZD8, PEA15, PEBP1, PECR, PEF1, PEPD, PERP, PES1, PEX19, PEX26, PFDN5, PFDN6, PFN1, PGAM1, PGK1, PGM1, PGM2, PGRMC2, PHACTR4, PHAF1, PHAX, PHB1, PHB2, PHC2, PHF11, PHF20L1, PHF3, PHLDA1, PHLDB2, PHPT1, PHRF1, PI4K2B, PICALM, PID1, PIK3C2A, PIP4K2B, PIPOX, PIR, PITHD1, PITRM1, PJA2, PKP2, PKP4, PLAAT3, PLEKHA1, PLEKHB2, PLEKHJ1, PLG, PLIN2, PLK2, PLOD2, PLPBP, PLS1, PLS3, PLXNB2, PMVK, PNPLA8, PNPO, PNRC1, POLD2, POLDIP2, POLR2B, POLR2C, POLR2E, POLR2F, POLR2H, POLR2J, POLR2K, POLR2L, POMP, PON1, POP4, POP5, POR, PPA1, PPARA, PPDPF, PPHLN1, PPIA, PPIB, PPID, PPIF, PPIG, PPM1B, PPM1G, PPM1L, PPP1CB, PPP1CC, PPP1R12A, PPP1R15A, PPP1R15B, PPP1R16A, PPP1R3B, PPP2CA, PPP2CB, PPP2R2A, PPP3CA, PPP4R1, PPP4R3B, PPP6R2, PQBP1, PRCC, PRDX1, PRDX3, PRDX4, PRDX5, PRDX6, PREB, PRELID1, PRELID3B, PRKAB2, PRKAG1, PRKAR1A, PRKAR2A, PROSER2, PROX1, PRPF19, PRPF31, PRPF4, PRPF40A, PRPF6, PRR13, PRRC1, PRRC2C, PRSS23, PRXL2A, PSAP, PSAT1, PSMA1, PSMA3, PSMA4, PSMA5, PSMA7, PSMB1, PSMB2, PSMB4, PSMB5, PSMB6, PSMB7, PSMC2, PSMC4, PSMC5, PSMD1, PSMD11, PSMD12, PSMD13, PSMD14, PSMD2, PSMD3, PSMD4, PSMD5, PSMD7, PSMD8, PSME1, PSME2, PSME3, PSME3IP1, PSMF1, PSMG1, PTBP1, PTBP3, PTEN, PTER, PTGES3, PTGR1, PTGR3, PTOV1, PTP4A1, PTP4A2, PTPN1, PTPN11, PTPN12, PTPRF, PTRH2, PTS, PTTG1IP, PUF60, PUM3, PURB, PVR, PXDC1, PYURF, QDPR, QPRT, QRICH1, RAB10, RAB11A, RAB12, RAB14, RAB18, RAB1A, RAB21, RAB22A, RAB29, RAB2A, RAB4A, RAB5A, RAB5IF, RAB6A, RAB7A, RAB8A, RABAC1, RABL3, RAC1, RACK1, RAD21, RAD23A, RAD23B, RAD50, RAF1, RALA, RALBP1, RALGPS2, RALY, RAN, RANBP10, RANBP2, RANGAP1, RAP1B, RAP1GDS1, RAP2A, RASD1, RASSF4, RB1, RB1CC1, RBBP8, RBCK1, RBKS, RBM17, RBM27, RBM3, RBM42, RBM47, RBM8A, RBP4, RBP5, RC3H1, RCAN1, RCL1, RDX, REEP5, REPIN1, RER1, RETREG1, RETREG3, RETSAT, REX1BD, REXO2, RFC1, RFFL, RHEB, RHOA, RHOB, RHOC, RHOD, RHOQ, RHOU, RIC8A, RIOK3, RITA1, RLIM, RMDN1, RMND5A, RNF103, RNF11, RNF141, RNF144B, RNF152, RNF181, RNF187, RNF19A, RNF40, RNF5, RNF7, RNH1, ROCK1, ROCK2, ROMO1, RORA, RPF1, RPF2, RPL10A, RPL11, RPL12, RPL13, RPL13A, RPL14, RPL15, RPL18, RPL19, RPL23, RPL23A, RPL24, RPL26, RPL27, RPL27A, RPL28, RPL29, RPL3, RPL30, RPL31, RPL32, RPL34, RPL35, RPL35A, RPL36, RPL36AL, RPL37, RPL37A, RPL38, RPL4, RPL41, RPL5, RPL6, RPL7A, RPL7L1, RPL8, RPLP0, RPLP1, RPLP2, RPP25L, RPS11, RPS12, RPS13, RPS14, RPS15, RPS15A, RPS16, RPS18, RPS19, RPS19BP1, RPS2, RPS20, RPS21, RPS23, RPS24, RPS25, RPS27A, RPS27L, RPS28, RPS29, RPS3, RPS4X, RPS4Y1, RPS5, RPS6, RPS6KA1, RPS6KA3, RPS6KB2, RPS7, RPS8, RPS9, RPSA, RRAGA, RRAGC, RRAGD, RRAS2, RRM2B, RRP15, RSL1D1, RSPRY1, RSRC2, RSU1, RTCA, RTCB, RTF2, RTN3, RTN4, RTRAF, RUVBL2, RWDD1, RWDD2B, RXRA, RYBP, S100A10, S100A16, SAA1, SAA2, SAA4, SAE1, SAFB, SAMM50, SAP18, SAP30BP, SAR1A, SAR1B, SARAF, SAT1, SAT2, SBDS, SBNO1, SCAF11, SCAMP2, SCARB2, SCCPDH, SCD, SCFD1, SCGN, SCO1, SCO2, SCOC, SCP2, SCRIB, SCYL2, SDC4, SDCBP, SDCBP2, SDF4, SDHA, SDHB, SDHC, SDHD, SEC13, SEC22B, SEC23A, SEC23IP, SEC24A, SEC24B, SEC24C, SEC24D, SEC31A, SEC61A1, SEC61B, SEC61G, SEC63, SECISBP2L, SELENOO, SELENOS, SENP5, SENP6, SEPHS1, SEPHS2, SERBP1, SERF2, SERINC1, SERINC2, SERINC3, SERP1, SERPINA1, SERPINA10, SERPINA5, SERPINB1, SERPINB8, SERPINB9, SERPINE1, SERPINF2, SERPING1, SERTAD2, SET, SETD2, SETD3, SETD5, SETD7, SETX, SF1, SF3B1, SF3B2, SF3B5, SF3B6, SFPQ, SFT2D2, SFXN1, SGK2, SGTA, SH3BGRL2, SH3BGRL3, SH3BP4, SH3D19, SH3GLB1, SHC1, SHISA5, SHLD2, SHOC2, SHROOM1, SHROOM3, SHTN1, SIGIRR, SIGMAR1, SIK1, SIKE1, SIL1, SKIC3, SKP1, SLAIN2, SLC20A1, SLC25A10, SLC25A11, SLC25A13, SLC25A20, SLC25A3, SLC25A33, SLC25A39, SLC25A4, SLC25A42, SLC25A46, SLC25A5, SLC25A6, SLC30A9, SLC31A1, SLC31A2, SLC35A4, SLC35C1, SLC35F5, SLC38A1, SLC38A2, SLC39A1, SLC39A14, SLC39A7, SLC39A9, SLC3A2, SLC40A1, SLC4A2, SLC9D1, SLIRP, SLK, SLPI, SLTM, SLU7, SMAD5, SMARCA2, SMARCA4, SMC3, SMC4, SMCHD1, SMG1, SMG5, SMIM12, SMIM14, SMIM15, SMIM20, SMLR1, SMU1, SNAP23, SNAP29, SND1, SNRNP200, SNRPB, SNRPC, SNRPD2, SNRPD3, SNU13, SNX12, SNX18, SNX2, SNX27, SNX3, SNX4, SNX5, SNX6, SNX9, SOD1, SOD2, SON, SORBS1, SOX4, SOX6, SPAG9, SPATS2L, SPCS1, SPECC1L, SPON2, SPPL2A, SPR, SPRYD4, SPTAN1, SPTBN1, SPTSSA, SQLE, SQSTM1, SRA1, SREK1IP1, SRF, SRM, SRP14, SRP54, SRP72, SRP9, SRPRA, SRRM1, SRRM2, SRSF11, SRSF3, SSB, SSBP1, SSNA1, SSR1, SSR3, SSR4, SSRP1, SSU72, ST13, ST3GAL1, ST6GAL1, STAM2, STAMBP, STARD10, STARD7, STAT1, STAT3, STAT6, STAU1, STIP1, STK24, STK40, STMP1, STOM, STOML2, STRAP, STT3B, STUB1, STX12, STX18, STX3, STX7, STXBP3, STYX, SUCLG1, SUCLG2, SUGT1, SULF2, SULT1A1, SULT2A1, SUMO3, SUPT4H1, SUPT5H, SURF4, SURF6, SWAP70, SYAP1, SYNCRIP, SYNGR2, SYNPO, SYNRG, SYPL1, SZRD1, TAB2, TAB3, TACC1, TACO1, TAF10, TAF12, TAF13, TAF7, TAF9, TAGLN2, TALDO1, TAOK1, TAPBP, TARDBP, TARS1, TASOR2, TAT, TAX1BP1, TBC1D15, TBC1D23, TBC1D9B, TBCA, TBL1X, TCAIM, TCEAL4, TCEAL9, TCF20, TCF25, TCIM, TCP1, TCTA, TDO2, TDP2, TEAD1, TENT5A, TEX261, TFAM, TFE3, TFG, TFIP11, TFRC, TGFBR2, TGM2, THBS1, THNSL2, THOC7, THUMPD3, TIAL1, TIGD2, TIMCC, TIMM10B, TIMM13, TIMM17A, TIMM21, TIMM23, TIMM44, TIMM8B, TIMMDC1, TJP1, TJP2, TK2, TKT, TLCD4, TLE1, TLE5, TLN1, TM4SF1, TM4SF4, TM4SF5, TM9SF2, TM9SF3, TMA7, TMBIM1, TMCO1, TMED10, TMED2, TMED4, TMED5, TMEM106B, TMEM106C, TMEM120A, TMEM123, TMEM139, TMEM140, TMEM141, TMEM14A, TMEM14C, TMEM167A, TMEM176A, TMEM176B, TMEM184C, TMEM192, TMEM205, TMEM219, TMEM230, TMEM263, TMEM33, TMF1, TMOD3, TMSB10, TMSB4X, TMX2, TNFAIP1, TNFRSF1A, TNIP1, TNKS2, TNPO1, TNRC6B, TNS3, TOB1, TOLLIP, TOM1L1, TOMM20, TOMM40L, TOMM7, TOMM70, TOP2B, TOPORS, TOR1AIP1, TOR1AIP2, TOX4, TP53I3, TP53INP1, TPD52, TPD52L2, TPI1, TPM1, TPM3, TPP1, TPRG1L, TPT1, TRAF4, TRAF7, TRAK2, TRAM1, TRAPPC1, TRAPPC3, TRAPPC6B, TRAPPC8, TRIB1, TRIM14, TRIM25, TRIM27, TRIM37, TRIM44, TRIM55, TRIP12, TRMT112, TRUB2, TSC22D1, TSHZ2, TSLIG3A, TSN, TSPAN3, TSPAN4, TSPAN6, TSPO, TSPYL1, TSR3, TSTD1, TTC1, TTC19, TTC3, TTC38, TTC39C, TTL, TTPA, TTPAL, TTR, TUBA1B, TUBA1C, TUBB, TUBB2A, TUBB4B, TUBG1, TUBGCP2, TUG1, TUSC2, TUT7, TWF1, TXLNA, TXN, TXN2, TXNDC17, TXNDC9, TXNL1, TXNL4A, TXNRD1, TYMP, TYW3, UBA2, UBA52, UBAP1, UBAP2L, UBB, UBC, UBE2B, UBE2D2, UBE2D3, UBE2G2, UBE2H, UBE2I, UBE2J1, UBE2J2, UBE2K, UBE2N, UBE2Q1, UBE2R2, UBE2Z, UBE3A, UBE3C, UBFD1, UBL3, UBL5, UBN1, UBP1, UBQLN1, UBR4, UBTF, UBXN1, UBXN4, UBXN6, UFL1, UFM1, UGDH, UGP2, UGT2B4, UGT2B7, UHMK1, UMPS, UQCC1, UQCC2, UQCR10, UQCR11, UQCRB, UQCRC1, UQCRFS1, UQCRH, UQCRQ, URGCP, URI1, URM1, UROD, UROS, USF2, USF3, USO1, USP14, USP15, USP22, USP32, USP34, USP38, USP4, USP47, USP8, USP9X, UTP11, UTP3, UXT, VAMP7, VAMP8, VAPA, VAPB, VAT1, VCP, VDAC1, VDAC2, VEGFA, VGLL4, VHL, VIRMA, VKORC1, VMP1, VNN1, VPS25, VPS26A, VPS26C, VPS29, VPS35, VPS37A, VPS4B, VPS53, VRK3, VSIG10, VTI1B, VTN, WAC, WARS1, WBP1L, WBP2, WBP4, WDR1, WDR13, WDR26, WDR43, WDR55, WDR82, WDR83OS, WEE1, WNK1, WRNIP1, WSB1, WTAP, WWC1, WWC2, WWP1, XBP1, XIAP, XPC, XRCC6, XRN2, YAP1, YARS1, YBX1, YBX3, YES1, YIF1A, YIPF3, YIPF6, YME1L1, YWHAB, YWHAE, YWHAG, YWHAH, YWHAQ, YWHAZ, YY1, ZBED1, ZBTB38, ZBTB43, ZBTB7A, ZC3H11A, ZC3H13, ZC3H15, ZC3H18, ZC3H7A, ZC3HAV1, ZCCHC2, ZCRB1, ZDHHC3, ZFAND2A, ZFAND3, ZFAND5, ZFAND6, ZFP36, ZFP36L1, ZFP91, ZFR, ZHX1, ZKSCAN1, ZMAT2, ZMAT3, ZMYND11, ZNF106, ZNF121, ZNF146, ZNF217, ZNF281, ZNF622, ZNF644, ZNF706, ZNF770, ZNFX1, ZNHIT1, ZPR1, ZRANB1, ZYG11B, ZYX, ZZZ3
Column: NIHMS2083125-supplement-Table_S5.xls-Infected_vs_NonInfected_d5-Gene

Paper: PMC12285726 (part 5 of 6)
